Paper: PMC4184570
Gene lists read by software from the paper's tables and supplementary files (Rummagene). Names were converted to human gene symbols, whatever the organism studied; row order is not kept.

Column: prp20001-e00005.nxml--Subtypes
Caption: skin, liver, and small intestine was examined in this study and summarized in Table **2**  Expression profiles of human ABC transporters in skin, liver, and small intestineABCA1ABCA2ABCA3ABCA4ABCA5ABCA6ABCA7ABCA8ABCA9ABCA10ABCA12ABCA13ABCB1ABCB2ABCB3ABCB4ABCB5ABCB6ABCB7ABCB8ABCB9ABCB10ABCB11ABCC1ABCC2ABCC3ABCC4ABCC5ABCC6ABCC7ABCC8ABCC9ABCC10ABCC11ABCC12ABCD1ABCD2ABCD3ABCD4ABCE1ABCF1ABCF2ABCF3ABCG1ABCG2ABCG4ABCG5ABCG8
Genes (48): ABCF3 ABCA13 ABCG1 ABCG2 ABCC4 ABCC12 ABCD2 ABCA8 ABCG5 ABCC3 ABCB7 ABCG4 ABCE1 ABCA3 ABCF2 ABCC1 ABCC8 ABCA4 ABCD4 ABCB9 ABCB1 ABCF1 TAP2 ABCC9 ABCG8 CFTR ABCC2 ABCA7 ABCD3 ABCB5 ABCC10 ABCA1 ABCB10 ABCC5 ABCB6 ABCB8 ABCC6 ABCA6 ABCA2 ABCD1 ABCA5 ABCA10 TAP1 ABCB11 ABCA12 ABCA9 ABCB4 ABCC11
